Source: Rummagene, which extracts columns of genes from supplementary tables. Genes are given as human symbols even where the study used another organism, and not in the table's order.

Genes (13): BBS9 C12orf57 C2 C3 C4A C5 C6 C7 C9 NUCLEOLIN PLAC8 SUPT20H TBL1XR1
Column: ao2c00157.nxml--coal_sample
Caption: of 50 mL/min. The detailed experimental conditions of the TG tests are shown in **Table 2**  Experimental Conditions of all the TG TestsaC0C1C2C3C4C5C6C7C8C9C10C11C12C13C14C15C16C17C18C19C20C21C22C23

Paper: PMC8992262
